Source: Rummagene, which extracts columns of genes from supplementary tables. Genes are given as human symbols even where the study used another organism, and not in the table's order.

Genes (1812): TMEM147, TSTD1, APP, GLUL, PAG1, HMGN1, IRF7, TMBIM6, ARL4A, MTHFD2, SMG1, KLRD1, CSRP1, YBX1, HSF1, PET100, ELL2, SMS, EIF4B, ATP5MC1, CCNH, RPN1, COX5B, ATF7IP, CYLD, COTL1, LAMTOR4, SNX9, NDUFA8, ADD3, HSP90AB1, UQCRH, RGS1, GALM, RPL36AL, ATIC, BCAP31, HCLS1, GTF2I, MZT2A, FOSB, IQGAP1, GRSF1, CCT2, PLP2, RPS27A, SERPINF1, DNAJC4, STARD3NL, DHRS7, PTGES3, IL2RB, TTN, NDUFS4, SRI, EIF3H, PGK1, RPL14, OSTF1, N4BP2L2, FAAP20, SRP14, RAD21, SERBP1, NAP1L4, NABP1, MRPS6, UBA52, SNW1, DUSP16, TUBB, PIK3IP1, COPS5, PRDX6, FERMT3, RAP1B, ADI1, MYDGF, EML4, ZC3HAV1, PHB2, ATP6V1F, UBXN4, GADD45GIP1, S100A10, RPS7, CD8A, CREM, SEPTIN9, HERPUD2, HIGD2A, EIF1, ATP5F1D, ISCU, ITGAL, ANXA5, PPP1R10, LONP2, SSU72, CD5, HNRNPC, RPL36, BUB3, NR3C1, AOAH, PCBD1, IL2RG, VPS37B, ITGB1, RPL26, PEBP1, PLSCR1, ARHGAP30, ARHGDIA, CHLSN, REEP5, JPT1, RPL23, RORA, COX6B1, XRCC5, NDUFB10, RPLP1, CCNG1, PIGT, RBIS, LDHB, NDUFS6, MORF4L1, BUD31, ZNF622, GLG1, GLRX, CYB5R3, NEDD8, CHMP1B, NIBAN1, PTGER4, RACK1, HLA-A, PFDN5, STOML2, TMEM179B, TOX, CHCHD7, NDUFS5, PECAM1, RPS10, JAK1, HLA-B, ADIPOR1, ZFP36L2, ALOX5AP, GIMAP4, TXN2, SRP9, H2AZ2, TIPARP, WIPF1, SEPTIN7, CCR7, UGCG, A2M, TPM4, TMEM123, PTP4A2, ACTN4, CYTH1, DEDD2, MDH1, DOCK8, SUGT1, ATP5F1B, TIMM13, GABARAPL2, RHEB, RPSA, CD48, TOMM20, DAD1, CXCR3, IRF2, ASB2, HNRNPLL, MCL1, MTLN, SELENOH, KPNA2, H2AC6, ATP5IF1, ATRAID, LRRFIP1, EIF4H, ARPC5, GCH1, EMD, GBP1, HSPE1, RPS15, ATP6V0B, RESF1, RPS3A, EIF4G2, UQCRQ, ABRACL, ATP5MF, STIP1, APOE, NDUFA1, TRMT112, KPNB1, NSD3, SNU13, TMEM243, DDX24, WBP2, LAMTOR2, CBLB, SUMO2, CIB1, TRIM22, MICOS10, RPL10, PRF1, ARLN, BIRC2, SELPLG, RHOA, BAX, CHIC2, HADHB, ATP1A1, AIP, TNFAIP8, NSG1, HOPX, SERP1, AKR1B1, H2AZ1, CD82, PYCARD, PLAAT4, NT5C, GYG1, BTG1, TMED4, H3-3A, PBX4, OS9, COX7A2, TNFRSF14, RPL37, G3BP2, UBE2I, NUMA1, PSMF1, FLT3LG, RPS25, HLA-DMA, SATB1, SYAP1, RASA3, COPZ1, BSG, HLA-DRB5, TOMM22, CMTM6, NDUFAF8, SH2D1A, SUB1, UBC, PFDN2, TNFRSF4, PRNP, SLIRP, DGUOK, BZW1, NICOL1, RNH1, RHBDD2, ENTPD1, LCK, INSIG1, RPL22, NDUFS3, TUBB2A, TPR, LYAR, MT-CYB, RPS13, FOS, PLEK, FTL, RPL13, DNAJB4, CALM2, DNAJA1, SP100, MYLIP, ADGRE5, ODF2L, ATP5MJ, MBNL1, RHOBTB3, DUSP2, CEBPZ, ARMCX3, SLC38A2, NEK7, LMAN2, NDUFB5, REL, IDS, RPS17, GUK1, MRPS15, PIM1, DECR1, NCOA2, MRPL44, TTC3, SS18L2, IRF1, LIME1, APOBEC3G, SLC38A1, CNOT2, KLF3, RPL12, RPS18, SMC4, PPM1K, UQCRC1, ABI3, MBP, SLC25A39, GRINA, ZCRB1, IVNS1ABP, FBXO7, RTN4, RPS27L, IL16, SLA2, SDCBP, YIPF5, UPP1, HSPA9, SNRPB, WDFY1, APMAP, SIVA1, PSMD14, CLTB, GPR137B, HLA-DRB1, HNRNPAB, CCNL1, OXNAD1, BBLN, MRPL13, HNRNPA1, ACTG1, LIMD2, CD320, CDKN1B, PLD3, TPM3, GTF2F1, TYRP1, CFL1, RAMP1, CYC1, CHD1, NUDT1, ATP6V1G1, ARHGAP9, OST4, EEF1D, ZC3H13, PRELID1, TMEM208, DHX36, RTF1, SNRPG, EIF3L, SYNPR, RPL41, PSIP1, RBM8A, PRKX, USP36, MRPS16, DDT, DBNL, SERPINB9, CHI3L2, GPR65, RPS29, POLR2L, PCBP1, LITAF, SUN2, TMED10, PUF60, RPL13A, UBE2F, ANAPC16, TMF1, RASSF5, DUSP4, STMN1, ST13, LAMTOR1, MIMS2, MGAT4A, EIF3F, CANX, NDUFB3, C12orf57, PSMD8, UBE2J1, MRPL11, SRRM2, FKBP2, PTTG1, WDR83OS, LYST, GTF3C6, CIRBP, KDM6B, SELENOK, HSPA1B, BPTF, EEIG1, SCAF11, PDE4D, SF3A2, SOD2, PSMG2, CUTA, RGCC, THEMIS, PTTG1IP, AURKAIP1, MRPS18B, SESN3, DNAJB6, USP16, UBE2L3, RPL6, TAF1D, COX17, SMAP2, HNRNPA0, STK4, MRFAP1L1, ZNF207, FOSL2, MLEC, ELOB, LMAN1, G3BP1, ZFP36L1, FIS1, ZNF644, NDUFV1, HSPD1, MAZ, RO60, MYO1G, CLEC2B, P2RY10, C11orf58, BANF1, PLK3, PTPN22, SARAF, KRT10, PMAIP1, UBE2D2, RBX1, DGCR6L, NARF, CAPZB, ATP5PO, RPS26, SSR3, RAB5IF, ADGRG1, RAB2A, SEPTIN1, IKZF1, RNF19A, SAT2, HLA-F, TSPYL2, ARL6IP4, STARD7, SLC25A6, CTSA, RPL11, FDPS, FAM177A1, SF3B5, SMARCA5, ODC1, PABPC1, ZC3H12A, CRIP1, CXCR6, ISCA1, USP47, ACTR3, CCDC85B, PSMB6, RPN2, SRSF11, YWHAH, ARHGEF1, C1QB, ENSA, SLC10A3, SPN, TMSB4X, GPRIN3, PIK3R1, MPC1, NAA50, TMEM248, RPL39, CAPN3, CTR9, SOD1, IL7R, DNPH1, GSPT1, S100A6, MT-ND2, MLF2, ACP5, SEC11A, MBNL2, SH3BGRL, ANAPC11, DPP7, SRRM1, CITED1, CELF2, DENND2D, CCL4L2, CD8B, LMNA, PSME2, MITF, BCLAF1, TMPO, CKLF, SIGIRR, ASXL2, UBA2, EIF4E, MAP2K3, MICOS13, GZMB, TYROBP, NKG7, MRPL51, PPP1R16B, ZNF106, PBXIP1, EPC1, UQCRB, SDHC, ATP5ME, PPIB, SUCLG1, SPOCK2, NDUFC2, LGALS3, NCOR2, MAP3K8, PGAP1, DCTN2, NINJ1, COX7A2L, CALM3, P4HB, RPL28, NFKBIA, LCP2, SLC25A36, AGPAT2, DDIT4, RAC2, RAB9A, TKT, ARPC3, GADD45B, SRGN, GSTP1, YIPF3, VDAC1, CD70, DOK2, PPP2CA, P2RY8, TUBA1A, MZT2B, RPS12, LRP10, FKBP1A, MT-ATP6, RNASET2, NDUFAB1, TAGAP, HSPA1A, MAT2B, COX20, RCN2, TXNL4A, IFITM1, NFATC1, IDH2, ENY2, PDE3B, ADD1, DUT, PIM2, RNPS1, HIF1A, CALR, HPS5, HLA-DQB1, RNF213, LPAR6, FOXN2, CDC42SE2, SF3B2, SLC16A3, TTC39C, BTG2, VAMP8, TMX4, APLP2, OSTM1, MRPS12, CITED2, LRBA, CD7, RPL37A, EEF1A1, SERTAD1, SNRPA, DYNLRB1, UQCRFS1, RILPL2, RSBN1, RER1, PTMS, CAPZA2, NCF1, TOMM5, SEPHS2, GNPTG, ERN1, GABARAP, GMFG, XRN2, HMGB2, NUP98, S1PR4, IRF4, COPS9, PSME1, MRPL18, CAP1, ZNHIT1, SRSF2, WARS1, ARL6IP5, TLE5, RTF2, KIF21A, RSL1D1, GLO1, UFC1, KHDRBS1, DAZAP2, ST3GAL1, STK17A, NUCB2, MIF, VSIR, ELOVL5, SRSF7, XCL2, IL21R, MRPL1, MTCH2, SOCS1, LEPROTL1, ANXA2, UQCRHL, RPL32, CST7, LAT, ANKRD12, MACROH2A1, TRIR, HLA-DQA1, SAMD9L, ALG13, SUMO1, BFAR, PSMB2, CDC14A, TAPBP, PCMT1, LTAP1, SFPQ, PPP1R11, KLF6, OCIAD1, SRSF3, RNF7, GBP5, UBE2L6, FUS, RPS3, ECHS1, CLTC, RPL24, RBMS1, CLIC3, MYL12A, EMC10, CD6, SOS1, SEPTIN6, ZNF331, IMP3, PPP1CB, NDUFB4, MYCBP2, GLS, ITGB2, HLA-C, SLC7A5, LTB, ILK, CRYL1, HNRNPA3, SCAND1, RELB, RANBP1, NBDY, FGFR1OP2, WDR74, BRD2, RHOF, NR4A2, SERINC1, PTP4A1, TANK, HLA-DRA, NDUFB11, NBEAL1, EPSTI1, ATP5F1E, LDLRAD4, MTCH1, TIMP1, ERP29, BST2, CFLAR, TRPM1, DSTN, RAC1, NFE2L2, DOCK10, TXN, MAF1, PNRC1, ATP5MC2, PAK2, CCDC107, EIF2S2, MAFF, ADSS2, JUN, NOP53, UAP1, IGBP1, MSN, SBDS, AKAP13, LSM4, CCND3, ITK, RPS27, CTSB, CYCS, OLA1, NDUFA2, TRAF5, MT-ND5, PPP1R15A, PSMA1, POLR2I, DYNLL1, SPTAN1, SPAG7, HP1BP3, LAMP1, RPL38, TMEM70, MRPL34, PCBP2, TP53INP1, RAN, RBM3, PMEL, MRPS18C, PON2, SAMD3, PSMA3, PDAP1, HSBP1, SNRPC, LSP1, SNX18, GZMM, EID1, SNRK, TMEM59, WSB1, HERPUD1, PHF20, PYURF, GTF2A2, COX7C, IFI16, UBE2V2, JMJD1C, IFNGR1, RNF167, CISD3, AHSA1, TSPO, TSC22D3, TES, DDX3X, SLC20A1, ANXA1, PSMA5, PRDM1, COX8A, RSRP1, MAP4, NDUFA13, IFI6, RPL15, RPL17, PNPLA8, VMP1, RPS28, MED30, FBXO34, RANBP2, BHLHE40, UQCC2, SDF2L1, PDCD6, IFI27, ARHGAP15, CCT8, RPS15A, ARL4C, RASA2, HSPA8, CLK1, FRG1, HNRNPK, TAOK3, ATOX1, S1PR1, TGFBR2, TERF2IP, CHCHD10, OSBPL8, MRPS33, ITGA4, MT-CO1, ELF1, ITGB1BP1, SNRPD2, TGIF1, DEK, OGT, NOP10, AKR7A2, TUBA4A, RPL5, ARID5B, IL32, PHLDA1, NFKBIZ, CHST12, MRPL40, ARPC4, IFI35, STAT3, TBCB, ZFP36, MEA1, HNRNPDL, NDUFB9, COX6A1, ATP5PD, UBE2K, CHCHD2, TNFRSF9, NFKB1, PRKAR2A, HNRNPD, TOMM7, EIF3E, SQSTM1, AREG, HECTD1, H2AJ, GATA3, UBL5, MYH9, POLR2F, ANKRD37, NDFIP1, CD3D, INTS6, ZYX, MORF4L2, PLEKHA2, NAMPT, STAT1, FAM107B, UBE2D3, MAL, RLF, SEC62, ITM2B, IQGAP2, SLC25A3, COX5A, SPP1, ATP6V0E1, CDKN1A, RPS21, PSAP, GPCPD1, SRRT, TERF1, RSL24D1, HNRNPH3, FTH1, TCEA1, PNP, CTLA4, CLDND1, SF3A1, EIF2S3, NSA2, B4GALT1, CD99, TNFAIP3, TMA7, HNRNPR, GDI2, TIMM8B, KDELR1, RPS4Y1, EDF1, YWHAE, HCST, TXNL1, CCND2, GSTK1, PFN1, BIN2, BCL11B, UGP2, JMJD6, IMPDH2, TRAPPC1, ENO1, GSDMD, CDC37, CSK, ARAP2, ATP6V1H, SRSF4, PARP8, CAMLG, BLVRA, HSP90AA1, NAA38, NR4A3, STRAP, RPL21, CCL5, PTPRC, EDNRB, FAS, EGR1, CMC1, BCAS2, SUMO3, MAGED2, ATP5F1C, MYO1F, TMEM50A, PTPN7, TRA2B, PSMA7, IL6ST, STX11, CDC42SE1, MTSS1, TMEM14B, CYSTM1, RPS19BP1, ICAM3, NHP2, SMIM26, NDUFA10, SAP18, ALKBH7, RGS10, SH3KBP1, SEC61B, NDUFA3, ARPC2, TBC1D10C, RABGGTB, AP1S2, ERGIC3, RBM39, SDHA, PIN1, EIF1B, GNA13, EZR, CNOT6L, HEXB, FAM3C, CLPTM1, NR4A1, SAMSN1, TSN, IGFBP7, NDUFC1, CAMTA1, TMED3, FUNDC2, CD81, TIMM17A, CD53, SC5D, GABARAPL1, C12orf75, GPX1, CD37, GPR171, HSPB1, TAGLN2, TMED2, GPX4, NUCLEOLIN, SLA, CD59, TOP1, EIF5, CORO1A, PTPN1, ATP6V1E1, COX4I1, BTG3, CTSW, CST3, LPAR2, UBB, GAPDH, CSDE1, ARF5, YME1L1, SKIL, BTF3, IFITM3, HACD3, RARA, APH1A, COXFA4, RAB11FIP1, TECR, ANP32A, ZNF428, MYO10, RAD23A, GPSM3, APOBEC3C, TMEM141, ARL6IP1, NDUFA6, DCTN3, NGRN, ATP2B1, NUDT4, SEMA4D, PFKFB3, CYRIB, PPP2R1A, ISG15, EMB, MTDH, ABHD14B, POLR2E, RBKS, PSMD4, CD96, PDCD5, TSPAN14, ARHGDIB, USP15, ANKRD28, KLRB1, TMEM258, S100A4, YBX3, TIGIT, GNPTAB, RGS2, SMC3, ST3GAL4, ATP5MK, PSMA4, SIAH2, NME2, ATP6V0C, CACYBP, WTAP, AZIN1, CDKN2AIP, TUFM, PRR13, MX1, SMCHD1, ZFAND2A, CEMIP2, RPL7A, CCSER2, ATXN10, NHERF1, BORCS5, CXCR4, DDX5, SET, MPHOSPH8, SAT1, TALDO1, PLIN2, TYMP, LDHA, RASAL3, TUBA1B, ZEB2, RB1CC1, SDHB, EIF5A, CDK17, RPL23A, AP2S1, MT-ND4, MRFAP1, MT-CO3, LGALS1, VDAC2, RPS20, WDR1, ETF1, H3-3B, MTFP1, NPC2, EIF3D, DCTN6, YTHDF2, TCP1, CAMK4, CHORDC1, TNFRSF1B, DNAJB9, RPL35A, CAPZA1, RIC8A, DDRGK1, GYPC, SLC5A3, ERH, AKNA, KIF5B, PAF1, SMIM29, CARD16, MLANA, LAP3, DDX6, PTMA, OSTC, CYBA, EIF4A3, RPL7L1, SIT1, VIM, GPBP1, BEX3, FOXP1, KLF2, TNF, GRHPR, CRTAP, HMGA1, EIF2AK2, RTRAF, VAMP5, GZMK, ISG20, PPIA, TAP1, ICAM2, SAMHD1, FLI1, LY9, UQCR10, SON, JUNB, PPCS, CCT3, FRMD4B, PPP1CA, APBB1IP, MAPRE2, RPL19, SNRPF, TRAT1, DUSP5, SPCS1, RPL8, UCP2, RTN3, YWHAZ, EEF2, CD2, SMDT1, CALM1, EMP3, HLA-DPA1, RPLP2, RAB1B, RPL36A, NDUFS7, ZNF593, ABLIM1, DNMT1, CD55, SSR2, RPL34, LSM2, GPM6B, H2AX, CSTB, HLA-E, HSPA5, SUPT4H1, SNAP23, RPL18, MRPS7, PA2G4, S100A11, EIF4A2, PDCD1, ZCCHC17, C19orf53, IER2, LY6E, CCNI, CCT4, ABCB5, CD74, CRTAM, CCDC59, DBI, PRMT1, CLTA, CD52, RAB7A, PABPC4, ARPC5L, FABP5, COMT, BAZ1A, HMGN3, ANP32B, RPS8, MTPN, SCML4, NFKB2, MARCKSL1, BCL2, IFITM2, B3GNT2, BNIP3L, MRPL27, GTF3A, GLUD1, RPS6, IL10RA, RPL35, PRDX3, PSMB7, SRSF5, CMTM7, EIF1AX, APRT, TMSB10, GNG2, CDC42, TNFSF8, RBPJ, SPON2, RPL18A, WASF2, LAMTOR5, RPS19, GBP2, B2M, S100A1, RPS24, PPP1R2, DNAJB1, NACA, GHITM, PSMB8, KMT2E, MRPS34, SUMF2, ARF4, IPO7, INPP4B, STAT4, GLIPR1, M6PR, NUCB1, TAX1BP1, CD2BP2, ARID4B, MDM2, RPL9, DCAF7, RPS5, MAT2A, CD28, GNAI3, NELL2, SSR4, SURF4, ARPP19, ENC1, FCGR3A, CD3E, FLOT1, PTDSS1, TRAM1, TMEM205, KLHDC3, NDUFAF3, IFI27L2, STK17B, CD44, PSMB4, PRMT2, CTSD, BANP, FXYD5, PSMB10, TMEM230, POLR2J3, AP2M1, RPL29, CYTIP, NDUFA11, MECP2, TXNDC17, MYL12B, LCP1, PGLS, VAT1, ZNF706, CD69, COMMD6, HSP90B1, PSMC5, TUT4, SNRPE, FXR1, POLR1E, PSMB3, NDRG1, METTL9, TENT5C, TUBA1C, XCL1, ARPC1B, TBCA, ELOC, UBL3, YWHAB, ATP5F1A, MMADHC, NDUFB7, CHMP2A, RPL27A, RNF145, RPL31, TRAF3IP3, MRPL14, ANXA11, HM13, PPDPF, GPR183, PTPN6, MDH2, ATF3, ITM2C, ICOS, H4C3, SPTBN1, CKS2, CHST11, RNF139, NFATC2, SNRPB2, CCL3, PITHD1, SYF2, CWC15, FBL, NDUFV2, SH2D2A, METAP2, SERF2, PRKAR1A, PSTPIP1, MT2A, CSNK1A1, DNTTIP2, CRYAB, CD38, ARID5A, DDIT3, YPEL5, PDIA6, SNX3, OFD1, FIBP, ZNF10, TMEM160, TNIK, GRN, MT1X, HMGB1, GEM, TSPAN3, TFAP2A, ATP5PF, ATP1B3, SYTL3, PTRHD1, UBE2E3, PELI1, TSC22D2, TMEM219, NDUFB8, ETS1, ATP6AP1, EIF3M, MT-ND6, RPL10A, FKBP11, MAF, MRPS21, HDDC2, RPS9, LAGE3, GIMAP7, LUC7L3, ATP5MC3, RPL22L1, RPS16, CLIC1, ILF2, MXI1, CDK4, MT-ATP8, MIEN1, MT-ND4L, SKP1, RWDD1, GBP4, PSMB1, ID3, UBE2A, HINT1, LGALS3BP, PRDX5, IAH1, FYN, CSRNP1, MRPL57, PPP2R5C, TCF25, UBE2B, RALGAPA1, PHPT1, EFHD1, HNRNPU, HNRNPA2B1, SHARPIN, ERAP2, HNRNPF, VPS28, NUCKS1, HDLBP, DENND4A, SH3BGRL3, RAP2B, RPL27, HAVCR2, PHB1, PAPOLA, RNF138, MAPK1IP1L, NDUFB1, LAPTM5, EIF3G, AP3M2, MT1E, NAP1L1, HINT2, SYNE2, MRPL47, PPP4C, XBP1, CBX3, TGFB1, FYB1, ITM2A, NENF, ATP8A1, NOL7, SELENOW, IDI1, GZMA, ATP5MG, PDCL3, ROMO1, PAIP2, CEBPB, UBE2S, CCT6A, FKBP4, EMC4, BAG3, NONO, COX6C, NOP58, RAB11A, TC2N, GNAS, EVL, EEF1B2, EIF6, EIF3I, ADRM1, PQBP1, TMEM109, RFC1, RPL30, AKR1A1, HAX1, SLC25A5, LAG3, RPL7, FKBP5, IFRD1, DYNLT1, EXOC3, NANS, CTSC, PPP4R2, PSMC3, RAB8B, FCMR, PRDX1, DUSP1, TPT1, RPL3, C1QBP, NAA20, SERINC3, EIF4A1, OASL, SNAP47, FBXW5, MRPL41, SOCS3, UQCR11, MAGOH, ID2, SEC14L1, RPS4X, DYNLT3, MAP1LC3B, UXT, ARF6, PPA1, C14orf119, SCP2, ACTR2, ATM, UBXN1, GRB2, SEC61G, ARF1, HLA-DPB1, AHNAK, SEC11C, HSD17B11, DDX39A, FDFT1, RPS2, LBH, GSTO1, TXNIP, RNF149, C9orf78, LRPAP1, ATP5PB, PDE4B, HADHA, RHOH, KDELR2, AP1S1, NDUFS2, ARHGEF3, POMP, GFUS, CD3G, SF1, CARHSP1, RPS11, PGAM1, HMGN2, TAF7, CNIH1, RPS14, AMD1, GPR132, JUND, NIN, PDCD4, SLC2A3, BIRC3, SRP72, CNN2, CTSS, GPAA1, HSPH1, COX7B, PRDX2, NDUFB2, OXA1L, CXCL13, NPM1, MT-ND3, EIF3K, YWHAQ, HNRNPUL1, MYADM, CSNK1D, MYL6, VCAM1, CD247, MGST3, CD63, JOSD1, FASLG, PEPD, MT-ND1, RHOC, PSMB5, SLC75A1, SNRPD3, PER1, BNIP3, FMNL1, GTF2H5, RABGAP1L, RALY, CDC42EP3, IFNG, DRAP1, SFT2D1, NAXE, CLIP1, RPLP0, SERPINB1, PLEKHA5, FAM174C, SLC3A2, SSBP1, TPI1, EWSR1, RPS23, HSPA4, MACF1, FAU, SASH3, PDIA3, MT-CO2, CCL4, ILF3, SF3B6, APEX1, ARPC1A, FNBP1, STOM, PTEN, ATF4, PRKACB, FAM162A, NEU1, GPNMB, TMED9, TMCO1, PDE7A, VCP, JTB, ASAH1, GPI, DDX21, QDPR, ADAR, LPXN, NDUFS8, ALDOA, SETD2, LAPTM4A, OAZ1, KRTCAP2, AHCY, MFF, PSMB9, MAP2K1, LYPLA1, CDK2AP2, GZMH, KAT6B, TSPYL1, PARK7, PIM3, PDE4DIP, TMEM14C, ZFAND1, MRPL20, BATF, GNG5, RPL4, PTPRCAP, POLR2K, VAPA, GGA2, POLR2B, CMPK1, MATK, RAB38, CD27, PRKCH, PKM, ZFAND5, NUDC, RNF125, SLBP, POLR1D, PRKDC, TPP1, BPGM, NELFE, RHOB, TUBB4B, ACTB, EVI2A, MANF, BRK1
Column: 12885_2022_9822_MOESM6_ESM.xls-cluster0-metastaticVSprimary-gene
Caption: primary and healthy samples and between metastatic and primary samples in each cluster (Table S**6**)  Additional file 6: Table_S6. Differentially expressed genes in each cluster

Genes (1439): CDC42, RANBP2, HMOX1, CBX3, IMPDH2, CKS2, OTUB1, PTMS, BRD2, CEBPB, PLEK, TFAP2A, SPP1, CHCHD2, SELENOH, CCT4, COX6A1, SMIM20, LDHA, ADA2, DNAJC4, PSMF1, HNRNPUL1, ABCA1, DDIT4, NDUFA10, SERINC1, TMEM176A, GAPDH, POMP, ACTG1, SCP2, TAX1BP1, NICOL1, FRMD4B, ATP6V0B, BNIP3, CCL2, MICOS13, UQCRC2, PSMA7, HLA-B, TYMP, BAX, RPL27A, RPL5, NEU1, TMEM179B, ARF1, RBX1, UTRN, ARL8B, HNRNPM, NOL7, ATP5MC3, NUPR1, ITM2B, SERTAD1, PAPOLA, DYNLT1, CD63, PPP1CC, ATP6V0C, IFITM2, SSR1, COXFA4, ENY2, SEC62, SUB1, APRT, SH3BGRL, SEC61B, PDIA3, PPIB, IFITM3, SNRPD3, AKR1B1, MAP1LC3B, BTG1, PCNP, ITGB2, IL1B, DAZAP2, MRPS16, TMEM14B, S100A9, IVNS1ABP, SDCBP, LAMTOR5, LYZ, CYCS, PYURF, EGR1, SPCS3, DNPH1, ATP5F1C, ARPC3, GBP1, FCGR3A, ISCU, RAC2, COTL1, UBXN1, RPL14, SWAP70, LGALS3, KDELR2, ARHGAP4, MYH9, ANXA2, CST3, CTSF, PTPRC, PPP2R1A, RPL41, AKAP13, SNRPE, HEXA, WDR1, POLR2L, TKT, SRI, SLC25A3, GUK1, YWHAE, MRPS6, EMD, MAFB, DECR1, CLIC1, TOP1, SUMO1, RTRAF, RPL28, RPS14, CALM3, CAPZB, SGK1, GPX3, EFHD1, KPNB1, PNRC1, EDF1, RPL39, APP, ATRX, NDUFB4, MS4A4A, HSP90AA1, NR4A1, NCF4, TOMM5, KCTD12, SSR2, MRFAP1, PHB1, VAT1, ATP5F1A, VAPA, AP1S2, ALDOA, GNG5, ATP5PD, MIF, YME1L1, FAM162A, EIF4E, PPP1R10, CAP1, JMJD1C, LGMN, TSPAN4, MPEG1, GADD45B, RNF114, EEF2, GNA13, CPVL, IGF1, NUCLEOLIN, MEA1, TUBB, HADHA, CCT3, FUCA2, MYL6, GPR137B, UQCRB, PTPRE, AK2, SAT2, CSTB, SP100, CTSC, MAPRE1, RPL7, SMS, BBLN, SRSF5, DEK, FXYD5, TIMM8B, MARCKSL1, RPS20, GPM6B, ATP5IF1, APOE, C1QB, UQCRC1, MLF2, FOSB, AP1B1, PARVB, NUCKS1, TMEM14C, DYNLL1, ADI1, PSMB1, CD99, HNRNPA0, CD68, NDUFA5, CCNI, TWF2, BNIP2, RGS1, CAST, NDUFS8, RPL3, SNRPD2, MAP3K8, RPL35, TPT1, RPS29, UBE2B, TMEM59, C12orf57, TMED9, CSRNP1, AURKAIP1, SRP9, LY96, GTF3C6, RPL10A, JPT1, MS4A7, MBP, NFKBIA, SAP18, ECHS1, VSIR, SSBP1, SMDT1, RPL9, YBX1, IER3, CYRIB, TMEM256, CYB5R3, LMAN2, FAAP20, CSDE1, REEP5, TSPAN3, MT-CO2, PAIP2, CYFIP1, PTMA, KTN1, CCL4, RPL8, SARAF, PIM3, CAPG, RPS6, TXN, RGS10, CREM, NINJ1, ARID5B, ARL6IP4, TAOK3, MIMS2, ROMO1, KMT2E, GPSM3, WASF2, PFN1, MYO10, SNRPB, HDLBP, PRRC2C, EIF4A3, DBNL, PTP4A1, STAB1, CTSB, RNASET2, YBX3, ATP5MF, GNAS, LSM4, S100A4, TMSB10, PPP1CA, RENBP, EIF4H, ANKRD12, MT2A, EMC4, IFNGR2, UXT, TGIF1, NAIP, ATP5PB, BAZ1A, RPL21, ACTB, TSPO, RNF7, ENSA, IRF1, SLC3A2, NR4A2, SLC25A5, LSM3, WBP2, FKBP8, RACK1, RPLP2, ESD, YWHAZ, C1QA, RAB7A, RAC1, C1QBP, SUMF2, SF3B6, VSIG4, RASGEF1B, TAF7, RPS15A, JUN, ZNF331, TNFSF13B, STARD7, MT-ND4, IFI16, DDX21, GLMP, HSPB1, DNAJB1, FERMT3, COX7C, EWSR1, RNF149, NDUFS7, MARCKS, RAB38, MRPL34, ANP32B, ARF4, APLP2, PDIA4, CIAO2B, COA3, PSME1, OS9, EIF4A1, GATM, SND1, TYRP1, RPL36, BCAP31, BLVRB, FIBP, COPE, SERPINB9, POLR2K, HPS1, RPN1, POLR1D, HINT1, MYL12B, RPS11, SPAG7, P4HB, NSG1, STMN1, NDUFB11, C5AR1, CCT8, PSMB2, HLA-C, PDIA6, ABRACL, FOS, ATP5ME, CD4, RAB13, RPL38, HSPA1B, SPCS1, CASP1, EIF5, MT-ND3, CISD2, H2AZ2, FNBP1, UQCRH, NCOA4, PEBP1, CAPZA1, UBE2D1, SLC25A6, VAMP5, NDUFAF8, SSU72, TUBA1B, RGS2, CCL3L3, SIVA1, PPIF, ERGIC3, RNH1, ZFP36L2, MRPL54, SUMO2, CALU, SPG21, SIRPA, MORF4L1, PDCD5, RPS27A, IGSF6, PLD3, RHOG, MIEN1, RPL12, CYSTM1, CREG1, NDUFB2, LDHB, KDELR1, MDH2, GSTP1, NACA, HADHB, CDK2AP2, PPDPF, HCK, PTGS2, SCARB2, RTN4, DUSP2, NME4, GSN, PSAP, BRI3, NBEAL1, RPL37, RER1, RPS19BP1, DNAJC8, COX8A, PDAP1, VTI1B, PLIN2, B2M, EIF3L, GNPTG, EEF1A1, PGD, CIAO2A, UBE2N, DUSP6, TMED2, DPP7, RAB5IF, SMIM30, BEX4, FKBP2, RPL37A, BRK1, TUFM, NUDT3, PABPC4, RPS4Y1, KIF5B, RPL30, PSMB3, NDUFA12, MRPL14, TRAM1, OSTC, LYN, NFKB1, ARPC1B, HLA-A, TMEM258, PMEL, NAGK, STOM, PRDX3, VMP1, GLRX, OST4, HNRNPU, UBL5, OXA1L, RAB2A, BTG2, DNAJA1, CRYL1, EIF3F, COL11A2, HLA-DPB1, HLA-DMA, ATOX1, PPA1, LAMP2, ZFAND5, HSPA5, SPCS2, HLA-DQA1, SNRPF, MGST2, SF3B2, CLTC, SERF2, RPL35A, VPS29, RPL10, SERPINB6, PSMB5, NSA2, TMA7, NHP2, EDNRB, PKM, RPL23, RAB5C, SEC11C, SEPTIN9, MT-CO3, CD44, COX7A2, NDUFB5, CSNK1A1, CISD3, PSMB9, NUDC, RTL8C, AIF1, PDCD6, ADIPOR1, NEDD8, LAIR1, LILRB5, RPS7, GSTO1, MRPL57, CTSL, OAZ2, TBXAS1, SSR4, CAPZA2, SPI1, NONO, RPL27, DYNLRB1, CDC37, MCL1, PLSCR1, TLN1, MPC1, ITM2C, ABI3, PRR13, ETV5, BHLHE40, ATG3, RPS17, BCL2A1, FAM177A1, TUBB4B, PRNP, ASAH1, HSPA8, NPC2, AHCY, HSP90AB1, HNRNPA1, PSMA5, GNPDA1, ACTR3, GPR34, NDUFV2, MT-CO1, TMEM230, SSB, FOLR2, MITF, PFKL, PSMD8, SRSF7, UBB, RTF2, TPP1, SNX6, SEC61G, RBM8A, HAX1, FBXO7, CYC1, GNAI2, CD163, ADAP2, WARS1, SF1, COX6B1, NME2, MICOS10, TCF25, FLOT1, EIF3A, MPC2, MAFF, GSTK1, ATP6AP1, RPS27, CTNNB1, ARL6IP1, NPM1, CTSD, EIF3G, GPBP1, DNAJC15, SERPINF1, RPS21, MRPL52, HMGN2, LIMS1, CD59, RPL36A, RAD21, FUNDC2, NDUFAB1, HIGD2A, CXCL12, CBR1, ATP5MG, IFI27L2, SYNGR2, H3-3B, DDX5, BTF3, ATP6V0D1, WDR83OS, NUTF2, RB1, ZNF106, RPS3A, LIPA, RPS23, PARP1, HSPE1, ARL4C, ATP5MK, CHD9, ATP5F1B, QDPR, PDCD4, MFF, TXNIP, PABPC1, TRMT112, RBM3, TOMM22, METTL9, RBM17, MTPN, RNPS1, CXCL2, CRYAB, SH3BGRL3, MT-ND5, SDF4, HIF1A, ERP29, EIF2S2, MYADM, FOSL2, STMP1, NDUFS4, HNMT, SRRM1, NAXE, COX17, DARS1, RBMX, SRSF11, ATP6V1B2, MYO9B, RILPL2, TNFRSF1A, HSPA9, TMEM147, RPL23A, UBE2L3, ARLN, PPP4C, TECR, RTN3, PHPT1, CCDC124, CANX, DDX3X, SEC11A, ATP6V1G1, MRPS34, C11orf58, TGFB1, LPAR6, MSR1, APEX1, HM13, HSD17B11, RPLP1, IGBP1, TIMP1, RBPJ, NOP10, VOPP1, GADD45GIP1, RAB20, C6orf62, SELENOK, SELENOW, NDFIP1, RAB11A, LAGE3, NDUFB9, REX1BD, HMGN3, MRPL41, JTB, MACROH2A1, GRINA, NAPA, SLC40A1, RPL22, PNKD, C1QC, DAD1, RAD23A, SET, CLTB, SOD2, MSN, PTGES3, NDUFA6, GIMAP4, ARPC2, RPS4X, GNB2, ATRAID, GABARAPL2, ACP1, UQCR10, DHRS7, RAB32, MRC1, COMMD6, HP1BP3, HLA-DPA1, RPS19, LYPLA1, UBC, NAA38, MAN2B1, RNF181, FCER1G, MYL12A, TTYH3, STAT1, SNX17, NR4A3, SCAF11, SUCLG1, DNAJB6, MEF2C, CUTA, SNRPC, HCLS1, COX14, OCIAD1, PYCARD, TGFBI, CLEC7A, SON, ATP5F1E, CFL1, TAGLN2, CLNS1A, ARHGAP18, GTF2I, CCL4L2, SCAND1, NDUFB6, RAP1B, EIF3M, RPS25, SH3GLB1, FAU, LGALS9, DAB2, ATP1B3, RWDD1, FCGR2A, BID, CTNNA1, DBI, PSMB8, PFDN5, ATF5, SLCO2B1, MFSD1, RPN2, FABP5, UCP2, ABHD12, SLIRP, NCF1, SERPINB1, EIF1B, PEPD, TGOLN2, HLA-E, JUNB, MT-ND6, TNFAIP3, PLAAT4, BAG1, CTSH, POLR2E, SERP1, AHNAK, EEF1B2, ZNHIT1, PPCS, SRP14, ATP5MJ, SNX9, IFNGR1, IL18, MS4A6A, THRAP3, NDUFB3, PSMB4, GDI2, PA2G4, ITPR2, EIF3E, DDX17, LONP2, M6PR, HNRNPDL, MGST3, MDH1, RABGGTB, A2M, TPM4, TMEM176B, GM2A, CYBB, RNASE6, ENO1, UBXN4, SNU13, MRPS21, NIPSNAP2, GNG10, CD37, HLA-DRA, XRCC5, TRPM1, RPL24, NDUFS3, EIF1, TMEM219, NDUFS6, APOC1, NOP53, DDOST, S100A6, TTC3, RANBP1, DDX24, RSL24D1, CCND1, NDUFAF3, CDK4, LST1, WAS, NDUFS5, RNF213, TALDO1, TRAPPC2L, PIN1, ARF5, CD81, FGL2, KLF10, WWP1, MAX, CYBA, ARHGDIA, VAMP8, ATP6V0E1, ELL2, MLEC, PSMB7, STRAP, RPS13, CTSA, DGUOK, CAPN3, SKP1, PSMB10, PUF60, TPM3, BSG, AP2M1, SNX10, NDUFB7, CCT7, PARK7, RAMP1, MRPL33, ANAPC11, HNRNPC, CD164, PDE4B, ATP6V1E1, TMEM160, RPS27L, DNASE1L3, GNS, NDUFB10, RHOB, CCNG1, LAMTOR1, ELOB, TNFAIP2, LY6E, IL10RA, LAPTM5, LGALS1, AKR1A1, RPL22L1, RHOA, RPL19, RPS9, DUSP1, FAM174C, HSPA1A, LAPTM4A, H3-3A, KRT10, SCPEP1, CHMP2A, ZFP36L1, EIF3D, CALHM6, PCBD1, ATF3, CNDP2, SELENOT, CACYBP, LITAF, SCAMP2, CIB1, LSM5, LILRB4, ICAM1, RNF145, PLEKHB2, TMEM50A, TMED10, RPL29, GTF2A2, TIMM13, ALKBH7, YWHAQ, CHMP1B, UQCR11, RAB31, COPZ1, UBL3, SNX5, PSMG2, CTSS, BTF3L4, MYO5A, RPS2, RAN, CNIH1, PLAUR, TUBA1C, KRTCAP2, ATF4, RPL32, PCBP1, NDUFB1, ATP5MC2, SOCS3, SDHB, ARRB2, EIF2S3, RPL18A, KDM6B, NDUFS2, DUSP23, MRPS7, NFKBIZ, LAP3, IRF8, TMEM167A, PGAM1, IFITM1, MT-ATP8, MT-ND2, LAMTOR4, CITED1, PHB2, TOMM7, LTAP1, RNASE1, GYPC, SUPT4H1, EIF3I, PPT1, RPS8, EIF1AX, RAB1A, GMFG, MGAT1, ACP5, GLUL, POLD4, ARHGDIB, MAF, CIRBP, IFI27, SELENOP, PDE4DIP, MT-ATP6, CFLAR, KLF4, HERPUD1, IER2, PSMA4, AZIN1, TRAPPC1, XRCC6, HEXB, EIF4A2, YWHAH, BNIP3L, COX4I1, CORO1A, NFE2L2, CD14, CD53, RPL36AL, MMADHC, RPL17, MPP1, COX5B, PRKAR1A, TCEAL4, MYDGF, SLC7A5, ABL2, ARPC5, PSMC5, PNRC2, RALY, CORO1B, RAB10, CLK1, AP2S1, WSB1, EVL, TAPBP, IDH2, LSM7, TPI1, SDHC, TOMM20, VPS28, NDUFA1, SNRPG, VASP, NAA20, COX7A2L, ATP1B1, KLF6, LCP1, LMNA, S100A1, HMGN1, TSC22D3, NUCB1, ARL6IP5, HSP90B1, VCP, CDKN1A, ATP1A1, HSPH1, HNRNPA3, CD74, RPL31, NQO2, SRSF3, CALR, TNF, CARD16, ZC3H15, CTSZ, SRA1, CCT6A, MT-CYB, ANXA7, IFI6, PLTP, MT-ND1, SNX3, RPL13, COX5A, IMP3, RPSA, VIM, MIDN, OSTF1, AKIRIN2, RPL7A, STAT3, HSBP1, UBA52, S100A13, MTCH2, RPL18, H2AJ, LAMP1, RPS3, GRN, ANXA5, IGFBP7, CALM2, MBNL1, ANAPC16, UFC1, HNRNPH3, MTCH1, CRTAP, B4GALT1, ARPC1A, VDAC1, ANXA11, PFDN2, UQCC2, AUP1, ZFP36, PSME2, BLOC1S2, PRPF40A, RPS16, LY86, RGS19, RBIS, PTP4A2, GPI, BST2, LSP1, HNRNPK, RPL15, UBE2D3, RPS28, VDAC2, NBDY, CCDC85B, GABARAP, SFPQ, NDUFA2, RPL13A, EID1, UQCRQ, S100A10, TMBIM6, BLVRA, RBM39, YPEL5, SRP72, GLIPR1, JUND, P4HA1, CD209, GLO1, ATP5MC1, UBE2L6, ANXA1, DDT, TMEM165, STOML2, ATP6V1F, PGLS, RPS12, CCL24, ATP6V1C1, COX7B, ANP32A, DCTN3, ZEB2, DCXR, SRGN, BEX3, PAK2, ELF1, YWHAB, TIMP2, MTSS1, PRDX2, RABAC1, XBP1, SERPINA1, PRDX6, CLTA, UQCRFS1, TXN2, CLEC2B, COX6C, TRA2B, STX7, RPS15, HMGB1, GHITM, TNFRSF14, ZNF428, EIF3K, CNPY3, PTPN6, MORF4L2, TMEM123, MRPL20, PRMT2, CALM1, SQSTM1, EIF4B, UBE2I, SSR3, HMGA1, PCBP2, PPIG, VPS35, ITGB1, ERH, SF3B5, EEF1D, GRB2, STX11, SBDS, TBCA, BUD31, GNB1, SNX2, TNFRSF1B, GTF3A, COMT, RSL1D1, SLC25A39, LSM2, PSMB6, EIF5A, PRDX4, CHMP5, HNRNPF, HLA-DRB5, REL, SERPING1, TMEM9B, NDUFA3, DUT, EIF4G2, GPX1, CHCHD10, HLA-DQB1, RNF13, HLA-F, PGK1, DSTN, COPS9, MRPS15, PRDX5, MTDH, TAF1D, MAF1, ZYX, SIGIRR, RPS10, RPL34, AMD1, APH1A, ILK, SFT2D1, IQGAP1, H1-0, SLC7A7, UBE2D2, NAMPT, ANXA4, SNRPD1, ZCRB1, TXNL1, ISG15, JAML, HLA-DRB1, NDUFV1, XRN2, EZR, LAMTOR2, CXCL3, ACTR2, PRKDC, C19orf53, NDUFC1, WTAP, PTTG1IP, THEMIS2, ELOC, PSMD4, EIF4EBP1, LGALS3BP, GPR183, METTL26, FTH1, ATP5F1D, RAB1B, HCST, ATP5PF, FNIP2, ZNF706, CCT2, SOD1, LRRFIP1, OSBPL8, ID2, CXCR4, BANF1, EIF3H, CXCL8, PPIA, SYF2, LRPAP1, EPN1, S100A11, RPS24, FBL, CEBPD, RPL6, PSMA3, NANS, AP3S1, FKBP1A, SAT1, FUCA1, TRIR, ST3GAL4, FUS, TMSB4X, SAMHD1, RPL26, CFD, CNBP, PRELID1, ATP6AP2, NPL, LCP2, MLANA, ADRM1, PHACTR1, DRAP1, RPL4, RPS26, SLC7A8, INSIG1, FCGRT, F13A1, SMIM26, NAP1L1, TYROBP, MOB1A, HNRNPR, PHLDA1, SERBP1, RPL11, CSF1R, CCL3, GPNMB, SEPTIN7, SUMO3, PMP22, TXNDC17, PRDX1, FIS1, MRPL51, NENF, ADAR, RHEB, RAP1A, RPS5, SAMSN1, HLA-DMB, ILF2, RPLP0, GPX4, RNF130, TCEA1, BZW1, H2AZ1, RPS18, ST13, MT-ND4L, OAZ1, TBCB, TM9SF2, CHLSN, GAA
Column: 12885_2022_9822_MOESM6_ESM.xls-cluster4-metastaticVSprimary-gene
Caption: primary and healthy samples and between metastatic and primary samples in each cluster (Table S**6**)  Additional file 6: Table_S6. Differentially expressed genes in each cluster

Genes (13): GAPDH, CXCR4, CD99, MIF, ITGB1, LCK, APP, HLA-C, ITGA4, CD8A, SPP1, CD44, CD74
Column: 12885_2022_9822_MOESM4_ESM.docx-0-Gene_name
Caption: an internal reference gene. The primers used in this study are listed in Table S**4**  Additional file 4: Table_S4. Primers for real-time PCR

Paper: PMC9258069
